Paper: PMC8379641
Source: Rummagene, which extracts columns of genes from supplementary tables. Genes are given as human symbols even where the study used another organism, and not in the table's order.

Column: pgpm-14-1027.nxml--Genes
Caption: In the **Table 1**  Basic Characteristics of the Selected VIP Variants from the PharmGKB Database and Genotype Frequencies in Tibetan PopulationABCYP2J2DPYDPTGS2CACNA1SRYR2ABCG2ADH1CCYP3A5CYP3A4KCNH2NAT2ALOX5CYP2C19CYP2C9CYP2C8CYP2E1KCNJ11DRD2SLCO1B1VDRCYP1A2SULT1A1ACECYP4F2CYP2A6SLC19A1CYP2D6
Genes (27): ABCG2, ACE, ADH1C, ALOX5, CACNA1S, CYP1A2, CYP2A6, CYP2C19, CYP2C8, CYP2C9, CYP2D6, CYP2E1, CYP2J2, CYP3A4, CYP3A5, CYP4F2, DPYD, DRD2, KCNH2, KCNJ11, NAT2, PTGS2, RYR2, SLC19A1, SLCO1B1, SULT1A1, VDR
